Source: Rummagene, which extracts columns of genes from supplementary tables. Genes are given as human symbols even where the study used another organism, and not in the table's order.

Genes (8): HNRNPL NELFA DSE SART3 ABCC3 EZH2 UBE2V1 FOLH1
Column: CAS-109-2660.nxml--Source_TAA
Caption: In PPV treatment, 3**1**  Candidate peptides used in the present studySART2SART3p56 lckPAPPSAEGF‐RMRP3PSMAEZH2PTHrPCyclophilin BppMAPkkkWHSC2HNRPLUBE2V

Paper: PMC6277968
